Paper: PMC6515821
Source: Rummagene, which extracts columns of genes from supplementary tables. Genes are given as human symbols even where the study used another organism, and not in the table's order.

Column: VetWorld-12-496.nxml--Target_gene
Caption: IL-4, IL-10, IL-18, IFN-γ, IL-6, TNF-α, IL-12p35, and housekeeping gene ß-actin are shown in **Supplementary Table-1**  Primer sets for SYBR Green qRT-PCR, target cytokine, and standard curve dataIL-2IL-4IL-10IL-18IFN-gIL-6TNF-aIL-12p35b-actin
Genes (6): IL10 IL4 IL6 TNF IL18 IL2
